Paper: PMC7596819
Source: Rummagene, which extracts columns of genes from supplementary tables. Genes are given as human symbols even where the study used another organism, and not in the table's order.

Column: JEM_20191847_DataS1.xlsx-Foglio1-Unnamed_0
Caption: correlation was estimated through Pearson correlation analysis. Results of differential analysis are provided in **Data S1**  shows results of differential analysis  Click here for additional data file
Genes (1165): DLL1, KIAA1217, TMEM132E, SRGAP3, IL4I1, ADAMTS1, TNFSF15, SLC48A1, SORL1, RGS14, NCKAP5, PVR, KICS2, LYST, IL18R1, PDSS1, IDH1, CD163L1, ABCC3, RAB3IL1, MAPK12, ZNF697, CYP2E1, ACAT1, TKTL1, MAK, S100A10, SNAI1, IKZF2, C16orf54, OAF, RGCC, UCK2, DAB2, DUSP10, CSPG4, BCL7A, ALOX5AP, PTPN22, ENPP2, LAMP3, RBMS3, TRIM58, CHID1, GPR132, SINHCAF, HSH2D, RAP1GAP2, PLD4, TRPM2, SMPDL3A, MORC4, MARCO, BANK1, TP53I11, CDKN2D, ATP2B4, SEMA3C, CBFA2T3, SNX6, ARHGEF16, STEAP4, B3GNT7, RAB11FIP1, SLC35E4, AHNAK, NLRP1, STK26, MANEA, RPP25, PLXDC2, TTC28, NR1H3, PALS1, MAMLD1, GPR157, PGBD5, PER3, EVI2A, RARG, QPCT, MRO, GCKR, PDGFB, THNSL2, USP51, RRP12, C2CD5, EXTL2, CPAMD8, S100A4, ANKRD28, PNPLA1, LILRB3, ETNK1, FDFT1, TEDC1, HPGDS, ADAM8, CORO2A, ARL4C, SH3PXD2B, CD1C, ACP2, SLC22A4, EHD3, SLC38A1, PLXNA1, CTSF, NXF3, LGMN, CDKN2B, SERPINB2, IDO1, DHRS9, SLC2A1, ACE, LPAR5, PHACTR2, RHOC, SASH3, ETV5, PNPLA7, RIPOR2, PNMA8B, PLTP, PLAC8, FCER1A, CRISPLD2, SLC9A9, ANXA2, CLEC5A, MAF, PTPRM, PKD1L3, BCR, LSP1, LAT2, IFIT1, F5, DACT1, TRIM14, MMP15, FLNB, LRP8, RAPGEF2, CD69, MFHAS1, SLCO2B1, ZDHHC21, TTLL4, SGMS2, NCOA7, SLC16A5, LY9, MALT1, NRP2, FABP3, CSTA, STK39, NIBAN1, PIK3CG, THBS1, SYT11, SPIC, F13A1, SEPHS2, RAB11FIP4, SVIL, AGPAT2, CYP2U1, C1QC, RIMKLB, CRTC3, FSCN1, LRATD2, ICAM5, EXOC6B, NKD1, BCL2A1, CD59, NMRK1, CXCL12, NRARP, SMO, PPIF, CARD14, ACVRL1, EPN2, ATP2A3, SLC2A8, TMIGD3, THRB, SLC44A1, SMARCA1, P2RY6, IFIT3, OIT3, TSPYL5, CTSL, CCR2, CLIC2, ADPRHL1, RYR1, ATG2A, CXCL8, IL27RA, CCDC152, FMNL2, DENND5B, SOBP, IGF2BP2, TDRD9, RFX2, DTNB, RPS6KA3, KCNN4, TTC38, PMEPA1, SCRN1, FAM20A, UST, MYO1G, POGLUT3, GATM, GALNT3, CD52, MMP17, SH2D3C, ZSCAN26, VCL, TIFA, SUCNR1, DMWD, CCND2, HACD3, MAP4K4, CSGALNACT1, PROS1, MT2A, PARP15, HDAC4, ADAMTS17, PCDHGA10, CACNA2D3, TMEM71, TGM2, ARMH1, ACSM5, MCOLN1, RUSC2, KCNA3, CD93, IL18, SLC46A3, MSRB1, SPATS2L, SLC16A6, SLC22A15, TGFBR3, CISD2, HFE, FCGR1A, MROH6, C2, ANPEP, PPARG, MTAP, CRLF2, SCARB2, FAS, PTK2, APOA1, RUNX2, TRAF3IP3, HERC6, RAB3D, MTARC1, PTCH2, FAM169A, ERCC1, NEFH, S100A8, FRMD4B, CREG1, RETN, RSAD2, TRERF1, MGST1, SLC16A3, STOM, IL3RA, DSC2, SMIM29, VENTX, XYLT1, IGF1, SYNE1, SH3PXD2A, HMGA1, C1QA, PGD, TTPAL, ARHGAP24, ARAP3, PDE4D, KRT19, BACE2, CCL22, RHOF, GAPT, EBI3, ADM, TUBA1A, BCL2L1, CCR7, CES1, RAB27A, ZC3H12A, SARM1, TSPO, ADGRE3, NEU1, SPATA7, CD22, PRDM8, TMT1B, SMIM20, SERPINB8, MRPL17, SERPING1, CDH23, PRDX1, SMYD3, ITGA9, EPOR, SHE, TRABD, ANKRD36B, COL9A2, SORT1, CCL4, WHR1, TUBB6, ARRDC3, CTTNBP2, FCN3, BSN, DUSP4, SPECC1, P4HA1, BPGM, CSGALNACT2, CCDC71L, EDA, ENTPD7, FMNL1, DGAT2, CYP27A1, IL1R1, TP53BP2, FOSL1, KCNJ15, FASN, SEPTIN10, CHST2, ACOT11, G0S2, PLD1, ANKH, TMTC2, ASGR2, HDGFL3, MCEMP1, FERRY3, RNF24, PLEKHG1, SLC40A1, CCDC40, ISG20, FLOT2, SCARB1, CAPG, TGIF2, IFFO2, CD5L, FCGRT, CD109, GCA, CD101, ICAM1, HRH1, SLC2A3, TRIM47, IRF4, ADORA3, CORO1A, TCF7L2, KIF3C, CPLANE1, NIPAL2, PYGL, TMEM37, RPH3A, PLEC, SLC29A3, RPS6KL1, IGFBP7, CD274, CLIP2, TFCP2L1, SERPINB10, ZKSCAN4, B3GNT5, TEC, LAMB3, GAS7, NDFIP2, ANK3, GFRA2, CETP, ZNF704, TNIP1, FOXRED2, AQP9, SLC25A29, BTG1, CEACAM19, CCDC69, TVP23A, TXNDC16, SERINC2, ITLN1, BBS5, ZNF124, NOD2, FHL3, SNTB2, TDRD10, NR3C2, DOCK7, DENND2D, UNC5B, APOE, CD37, LEO1, MSI2, JCAD, SLC46A1, PRAM1, ODC1, PRKAR2B, ADAMTS2, TMEM170B, ROR1, CCL4L2, HAL, LIN7A, FKBP9, NAALAD2, PLPP3, ATP13A2, MSC, KIFC3, KCNJ2, MAN1C1, APOC1, CUEDC1, NRIP3, GK5, GRK6, ICAM3, PCDH12, SERPINA1, FAXDC2, CYTIP, BBS4, CABLES1, KMO, SIGLEC1, ITPR1, PRXL2A, SMYD4, C1orf54, CTLA4, ITGAD, ABCC5, TSPAN6, KLHDC8B, BST1, SPP1, TRIB3, RCN3, FCAR, SDC3, PFKP, TLE3, EGR3, SNAI3, LYPD3, RHOBTB3, CD9, SLC29A1, HSPA4L, ACOD1, TUBA4A, MCTP2, ACTRT3, KCNMA1, STAG3, ERGIC1, ASAP2, TMEM140, TMEM156, LYZ, IHO1, S100A12, SERPINB9, MYO7A, GPR34, ITGB7, SATB1, TPM4, MELTF, CDK14, NRP1, DENND5A, SNED1, AMBP, FOLR2, ZNF442, BACE1, EFCAB11, ALB, MPPED2, CLEC4F, FBP1, TNFSF10, CNRIP1, SMARCD3, OSCAR, HOMER1, TMEM154, GPR137B, MERTK, MYADM, FAM124A, CCR5, HYAL2, SLC7A11, BCORL1, ADGRE1, PDGFC, DAPK1, FHIP1B, IL36R, APOBEC3B, SNX10, PIK3R3, SNCA, MEGF9, ECE1, CLEC4D, PLAGL2, ADGRG6, ANKMY2, C1RL, GLT1D1, CD180, ADGRG3, EMB, MVB12B, ATP1B1, ARHGAP12, LGALS1, KCNAB1, RCAN3, PPA1, LOXHD1, GPNMB, MAML3, TXNIP, MS4A7, LDHB, MFSD6, NPL, TSHZ1, TBC1D4, CMKLR1, KCNJ10, SQLE, CRIP1, ITGA5, AXL, RNF135, NREP, TOP1MT, SEL1L3, ENC1, APPL2, AP2A2, FCN1, ANXA6, ST18, MGME1, CYB561, FRMD4A, TASP1, RPLP2, GPR183, VNN1, YPEL4, SLC7A5, SELL, SOCS6, S1PR4, ETV3, APOA2, RFLNB, SPIRE1, ME1, TSPAN32, TNFRSF21, ZDHHC2, RCAN1, C11orf21, ITGB5, CDA, SLC46A2, RASSF2, LIPN, DUSP6, TRAF1, PRCP, TXLNB, LRRC4, CYSLTR2, GABARAPL1, FUCA1, CLEC4E, RILPL1, SAMD4A, MBOAT7, PGM2L1, CFAP20, CAVIN2, SPRY2, PLEKHH3, NRG1, PTPRO, IFIT2, SLC2A14, PLPPR2, GAREM1, CNOT10, ICAM4, IL1R2, LTA4H, IL2RA, PDE4DIP, TNFRSF12A, KSR1, APOL1, SPINT2, ADORA2B, TMC6, OLR1, GIMAP5, SLC9D1, ISYNA1, ARRDC4, PDCD1LG2, FAHD2A, SLC45A3, THBD, SLC37A4, SLC7A8, PTGR1, SGPP1, CAPS2, LILRA6, PLEKHA1, GATA3, SLC9A7, NIPAL4, DOK3, CDCA7L, DZANK1, TMC8, LMNB1, ORAI2, HECTD2, PTX3, PLCB1, STX1A, ACP3, NAGLU, KBTBD8, CDCA4, GPR84, MYH11, SPATA13, TICAM1, AMPD3, SULF2, FYN, SPN, RHOBTB1, GPR27, DAAM2, MMP9, HMOX1, PEDS1, STAB1, R3HDM4, QPRT, ALCAM, LDLRAD3, SNX25, TSPAN4, APOBR, GGT1, TPD52, CLCF1, PTPRE, PHLDB1, IMPA2, VCAM1, TLR3, RASAL3, MNDA, TNFSF14, CD1E, ISOC2, NHSL2, HSD17B14, POLG2, TEX14, METTL9, SLAMF8, FEZ1, ADCY9, TNFRSF1B, GPR35, RAB42, ADARB1, GJB2, POLB, QTGAL, CABP4, PTPN7, ACO1, PLBD1, TLR7, CYFIP2, NOL4L, OLIG1, PI4K2B, GRB10, IL15RA, SPINT1, SNX24, CARD11, KREMEN1, IL23A, TRAM2, GADD45G, EMP1, PTGIR, MRC1, ABHD17C, SELENBP1, SPSB4, FCGR3A, CD163, NBPF1, P2RY14, ABCG1, DOC2A, PHLDA1, HGF, NBEAL2, PADI4, NDRG1, ADAP2, P2RY2, ASPH, IQSEC3, C1S, DST, SULT1B1, GPR85, NFATC2, CMPK2, KIF26A, SLC25A37, LIMCH1, ANKRD36C, SLC44A2, ABTB2, PROK2, P2RY8, CREB5, DPF3, DGKD, VSIG4, INKA2, ST3GAL6, JAK3, ANOS1, CCND1, GOLM1, NFE2, CCL18, AREG, EPB41L2, DTNA, ABLIM3, CHSY1, GK, BHLHE41, LITAF, FIBP, ITGB8, FEZ2, NLRP3, ZNF703, RTN1, PLD3, MS4A4A, OSM, PIEZO2, PNPLA3, MOB3A, CXCR4, ADGRD1, SUN2, PHF21A, NDST3, MN1, ST3GAL2, LILRB5, CENPP, PTP4A3, FLT1, EGR2, TNFAIP6, MPP7, TIMD4, MNMIP1, PCNX1, EPAS1, PSTPIP1, DHRS3, MYC, PHKA1, DNAJB5, PTGES, RPL18, MTSS1, TMEM26, ZNRF1, BCL11A, SASH1, GLIPR2, USP18, IFI6, SLC16A9, FOSL2, MMP25, PLA2G15, CD300E, RGL1, HIC2, TRIB2, SIRPB1, NFIA, LAG3, HMGCR, ME2, SPSB1, CLEC10A, ARHGEF12, CKAP4, SHROOM1, PDK4, ARID3A, HSP90B1, MATK, FCGR2B, LPL, PKM, LFNG, TIMP1, REEP4, TSPAN15, PELI2, EMILIN2, KIAA0040, CD38, KBTBD11, CCL8, FRMD3, EZR, TET2, MYO9A, MAP3K7CL, HRH2, NRGN, MMD, VWF, P2RX1, NAA40, RAB44, MEF2D, WWP1, SH3BP4, ACTA2, INF2, RAB37, RND3, TRAF3IP2, NEURL2, SFXN2, VDR, CNOT12, ADAM19, IL6R, ERN1, IL17RA, SCD, NOCT, CST7, ESR1, ADORA2A, ITPRIP, DENND2B, TTC7B, CSF2RA, VMO1, UNC5C, CDC42EP2, TNFSF8, FZD8, SHMT1, CASS4, FGR, SIAH2, ABCA1, NCR3LG1, CD276, PDLIM7, BBS2, TESC, TCF4, SYNJ2, DSCAM, SLC22A23, JAG1, LYVE1, ST14, NCEH1, PARM1, GAPDH, ZBP1, TCHH, ADGRA2, DOCK6, SYTL1, MYOM2, P2RY13, LGR4, TRPV4, PCNX2, PITPNM3, SMAD3, ITSN1, CDC42EP3, ANTXR2, ITGAX, RUNX3, P2RY1, NUP210, SEMA6B, EXT1, LIPA, PRR5, ZSWIM4, NAV1, CD84, CD48, PAOX, MRC2, BLVRB, LGALS3BP, GPR82, SCAMP5, CPD, AURKC, CC2D2A, ADAM28, RBM38, C19orf38, FCHO2, PKD2L1, APOBEC3A, SNX20, CROCC2, S1PR3, GIMAP6, DHRS7, CD81, CPPED1, PLVAP, ACTR8, HNMT, STON2, NEURL1, BLTP3A, RUFY3, ARHGEF10L, TPRG1, JAZF1, PLEKHG5, CFH, TES, APBA1, MICAL2, GCNT1, CX3CR1, BPI, NYNRIN, SPIB, FARP1, SCN1B, C17orf58, GUCY1B1, SLC26A6, NLRP12, ERO1B, PSD3, FLNA, HOMER2, MTHFD2, AEN, TREM1, ST6GALNAC3, SELENOP, HEG1, ENTPD5, GNG12, AIG1, LGALS2, CBR1, AFAP1L1, GNA15, ACAP1, VNN2, SLAMF7, RNF41, GPAT3, PLXNC1, ERG, ARHGAP6, NCF2, ZNF587, CYTH3, ST7, MTMR11, NIBAN2, KDR, TBC1D16, SIGIRR, NT5DC2, TTC39C, AGRN, CLMN, LRRK2, S100A6, CAPN2, ATP11C, FGFRL1, LRP3, VSTM1, GAS6, GMPR, MYCL, MYO7B, PRMT2IP, CHRD, CALHM2, WWC2, TDRKH, SLC11A1, PHF19, SLAMF6, AIM2, ALDH1A1, CD300LB, SLC15A2, TGFA, DPY19L3, TRMT6, SPRED1, VCAN, CEACAM1, SMIM3, CTSB, PCSK5, ELK3, TCF7L1, DLC1, HSD17B11, CNTLN, FAM222A, MGAM, PPP1R12B, CLN6, SIGLEC11, ENPP4, MPO, CAPRIN2, CLEC1B, IFI27, KCTD15, CATSPER1, PADI2, JAML, CLEC4A, CDH5, RNF152, MOB3C, DCHS1, SNX5, EREG, CD209, AMOTL1, BAMBI, FGG, SYTL3, RTL10, FCER2, FLT3, LDLR, C1QB, S100A9, SNX33, LSMEM1, HHIPL1, TREML2, PDE1B, POU2F1, SLC24A4, GABBR1, FUT8, TNFRSF9, CFD, TNFRSF11A, UGCG, IFT74, RGL3, UACA, CD300LF, PLP2, RFK

Column: JEM_20191847_DataS1.xlsx-Foglio1-SYMBOL
Genes (1167): TMEM37, HACD3, MICAL2, NEURL1, ST3GAL6, PLPPR2, CCDC71L, PADI2, MERTK, MRPL17, AP2A2, GCKR, SLC16A9, ICAM1, ITGA5, LYPD3, RFX2, MOB3A, ATP13A2, TIFA, SINHCAF, MEGF9, IFFO2, APPL2, CHSY1, BCL2A1, PKM, SMPDL3A, MAK, ASGR2, EXTL2, ADAMTS17, PRMT2IP, ANKRD36C, PTGES, MOB3C, WWP1, FLNA, ME2, SMIM3, EREG, FRMD4B, PPARG, ERN1, SPATS2L, NFE2, DAAM2, FBP1, LDLRAD3, PCDHGA10, CD5L, S1PR4, CD101, TMC8, MNMIP1, CD84, ADGRG3, FCAR, TUBA4A, IL27RA, SIGLEC11, PHACTR2, ZNF697, P2RY13, RYR1, HMGCR, PLEKHG5, HRH1, C2CD5, ZNF587, ARHGAP6, TSHZ1, HEG1, SPRY2, CTSL, CC2D2A, TPD52, CRTC3, FRMD4A, CTTNBP2, LILRA6, HGF, FCER1A, CCL4, SHROOM1, CD163, APOBR, R3HDM4, MAN1C1, METTL9, GK5, FCHO2, EPN2, IFI27, ERO1B, PCNX1, ST3GAL2, TRPM2, SH2D3C, INF2, NPL, CNRIP1, KMO, RBMS3, AGRN, ADGRE1, SERINC2, ZDHHC21, POU2F1, IL18R1, PTPN22, CYSLTR2, CISD2, SLC2A1, TTC28, CDH5, MALT1, NMRK1, SYTL3, RHOBTB3, POGLUT3, BST1, ABLIM3, RNF135, DLC1, ADAM19, PLEKHA1, TRIM47, KLHDC8B, ST6GALNAC3, CLEC4E, TRIB3, TRPV4, CD209, RNF41, REEP4, MMP15, TIMP1, RAPGEF2, RAB27A, CHST2, SMO, FLOT2, CLEC4D, CD109, NDRG1, SQLE, JCAD, TCF7L1, ADORA3, CD300E, GPAT3, ABTB2, SATB1, MRC1, CD300LF, ANKMY2, NOL4L, FGR, APOL1, PDGFB, AMPD3, FDFT1, FASN, NLRP1, TREML2, FOSL1, MAP4K4, P4HA1, CLEC4A, CSPG4, MTHFD2, CACNA2D3, HECTD2, JAZF1, GPR27, TCHH, SNX6, S1PR3, TNFSF15, STK26, CBR1, SIGLEC1, SVIL, SLCO2B1, TTC7B, CASS4, AIG1, SPIC, UNC5C, RUNX2, SHMT1, TGIF2, NAA40, PRKAR2B, IKZF2, NREP, PHLDA1, IDO1, RIMKLB, VCL, APOA1, PRAM1, DOC2A, NXF3, GALNT3, ACP2, CREB5, ACTR8, TEDC1, CD81, VCAN, CYP27A1, ARHGEF12, BCR, SLC22A23, HNMT, MMP17, KCNA3, SORT1, SLC35E4, CTLA4, TCF4, GCA, SNX10, RUNX3, MCEMP1, ISG20, ITGA9, PEDS1, IFI6, ITGB8, CEACAM19, ST18, ITGB7, ATP1B1, SMARCA1, ME1, CCL22, IL18, CDCA7L, ADGRG6, ZSCAN26, RGS14, EBI3, SLC7A11, DENND2D, TMEM156, INKA2, EXT1, SLC7A5, CST7, CLMN, SLC2A14, ISYNA1, SLC40A1, DPF3, SNX5, BPGM, TTC38, SMIM29, FOLR2, BCORL1, P2RX1, ARHGEF10L, ACTA2, GPR84, CD37, C1QA, CAPN2, THBS1, TRMT6, BCL7A, ADAM28, SLC15A2, SULT1B1, CDK14, IL4I1, SELL, SMAD3, STAB1, ACTRT3, SGPP1, STX1A, HSH2D, FAM20A, APBA1, SLC46A3, ARAP3, XYLT1, SLC16A6, RHOBTB1, BCL2L1, CD300LB, CARD14, ZNF703, ADAMTS2, ECE1, MMP9, PLCB1, CEACAM1, CXCL8, TCF7L2, FAHD2A, HYAL2, MYH11, CDC42EP2, PPIF, IGF2BP2, AEN, SH3PXD2B, FUT8, DLL1, TP53I11, DUSP6, MATK, PDE1B, GAPDH, SPINT1, BBS2, BLVRB, TES, TTLL4, DZANK1, FCGR2B, FGFRL1, ANPEP, SPATA13, CMPK2, TNFSF8, SPIRE1, STON2, DACT1, IGF1, ADORA2B, PLXNC1, GLT1D1, TSPAN15, DTNA, C1RL, TP53BP2, PARM1, LSP1, LFNG, MNDA, OIT3, SH3BP4, NOD2, CD52, NRIP3, SIRPB1, GCNT1, ORAI2, MEF2D, PMEPA1, P2RY6, KBTBD8, BBS4, SPRED1, MT-ATP6, DTNB, PLEKHG1, NDFIP2, FCGR1A, TGFBR3, SASH3, TREM1, CYTIP, GAS7, SLC48A1, CCR5, MAML3, KRT19, TNFRSF12A, THRB, ANXA6, BBS5, CETP, SNX20, LILRB3, KDR, ESR1, TEC, KIF3C, NR1H3, TDRD9, GPR157, FSCN1, PIK3CG, SCRN1, FAXDC2, TUBA1A, PTPN7, CMKLR1, MPPED2, BAMBI, RSAD2, IFIT2, PLXNA1, NCEH1, CLEC1B, VSTM1, ELK3, PNPLA3, TMC6, NRP1, PIK3R3, MTARC1, ZNF704, SCARB2, ALB, SLC2A8, KCNJ2, ERG, EPOR, SLC46A1, SULF2, SMARCD3, CXCL12, MRO, SLC25A29, PLAC8, OSM, ZNRF1, UNC5B, CFAP20, SLC11A1, TRAF1, LRP8, HSP90B1, PGD, ATP11C, SEL1L3, NIBAN2, DENND5B, AQP9, TET2, ALDH1A1, RPS6KA3, TNFRSF11A, FZD8, S100A8, SUCNR1, FAM222A, ANKRD36B, LSMEM1, NBPF1, RAB42, SARM1, GAPT, COL9A2, TNFRSF9, RAB37, TRIB2, SEPHS2, LOXHD1, RETN, ICAM5, CPAMD8, CUEDC1, MT-ND6, B3GNT7, QPRT, CRLF2, MROH6, BTG1, KSR1, MTSS1, DAPK1, PHF21A, CYP2U1, ENPP4, MSI2, C16orf54, SMIM20, CCND1, MAF, CD59, TSPAN6, SH3PXD2A, AIM2, LDLR, GRK6, TRAF3IP2, PDGFC, RPL18, DGAT2, KIF26A, CLIP2, CSTA, USP51, LITAF, PDE4DIP, CORO2A, LGR4, PITPNM3, FEZ2, SIGIRR, GPR137B, CCR2, KCNMA1, ITGAX, VNN2, ERGIC1, SORL1, PNPLA7, ENC1, PTGR1, TTC39C, GABBR1, HERC6, FUCA1, CHRD, ABCC5, ICAM4, ANOS1, IMPA2, ZNF124, KIAA1217, EMP1, ABHD17C, ODC1, ADORA2A, PKD2L1, SLAMF6, QPCT, RGCC, PTCH2, VSIG4, SELENOP, IDH1, SPSB4, ACE, EPAS1, ZNF442, EFCAB11, ABCA1, KCNN4, SLC26A6, DCHS1, HSD17B11, GLIPR2, PLAGL2, AMOTL1, DHRS9, HFE, FLT1, FCGR3A, NAGLU, ADAP2, DGKD, CPPED1, FOSL2, PELI2, AURKC, S100A9, SCARB1, ICAM3, MYC, CCR7, RIPOR2, ENTPD7, LAMB3, TMIGD3, CTSF, FCER2, GUCY1B1, TMEM71, NCF2, EGR3, MMD, DHRS3, SLAMF8, SNCA, JAG1, OLIG1, IL3RA, EPB41L2, PLEC, LGALS1, BACE2, ASPH, ADAM8, ATP2B4, CARD11, IGFBP7, CABP4, SNED1, PDE4D, RTN1, LYZ, ETNK1, ARRDC4, PNPLA1, CCDC152, SLC22A4, SYNE1, UACA, SPN, LIPA, APOC1, QTGAL, G0S2, SYNJ2, USP18, TNFAIP6, NKD1, RAB3D, SELENBP1, SPSB1, ACVRL1, ARHGAP24, CLCF1, SCAMP5, TMEM154, TXNIP, MELTF, PLEKHH3, GK, LIPN, SLC24A4, SCD, CRISPLD2, PLD3, GIMAP6, CDC42EP3, ISOC2, SLC9A7, TKTL1, CFH, SLC38A1, NAALAD2, ATP2A3, CDKN2D, CAPRIN2, CFD, FMNL2, PLA2G15, SLC46A2, SUN2, LGMN, ROR1, ITPR1, NYNRIN, TOP1MT, BLTP3A, SPECC1, BPI, CNTLN, NRARP, SLC45A3, MYCL, APOBEC3B, NIPAL2, NCKAP5, CLEC5A, TRAM2, SNX25, RILPL1, PDSS1, ARRDC3, PLPP3, PLP2, ACSM5, PGM2L1, JAML, PTPRE, GPR35, KBTBD11, BHLHE41, ENPP2, RAB11FIP1, LPAR5, SLC16A3, CX3CR1, SDC3, PLTP, PCNX2, AHNAK, P2RY14, TMEM170B, PROK2, TGFA, PARP15, LRRK2, RHOF, SHE, PTP4A3, MSC, CXCR4, FCN1, VENTX, CATSPER1, BANK1, ITLN1, ACOD1, MMP25, DHRS7, ITGB5, CRIP1, SYTL1, PGBD5, SERPINB2, AFAP1L1, SOBP, CD1C, MYOM2, LMNB1, MVB12B, SLC29A3, ENTPD5, NEFH, CAVIN2, FHL3, LYST, KICS2, DSCAM, GATM, GNA15, KCNJ15, CLN6, RTL10, MS4A4A, C19orf38, FIBP, SFXN2, FRMD3, STEAP4, S100A10, CAPG, MCOLN1, GIMAP5, CD48, ITPRIP, ADGRA2, DUSP4, MS4A7, SGMS2, IQSEC3, ADGRD1, THNSL2, ACAP1, P2RY2, NIPAL4, SLC37A4, MFHAS1, CD1E, PLBD1, SPATA7, EXOC6B, IFT74, S100A12, NR3C2, ZDHHC2, NCR3LG1, PFKP, NUP210, MAPK12, TRABD, ANK3, TLR3, TVP23A, GNG12, RPH3A, CLEC4F, SLC7A8, CDCA4, LGALS3BP, CPD, ALCAM, CABLES1, PRCP, PYGL, MYADM, PSD3, TPM4, DAB2, IL2RA, C1S, ITSN1, UST, C17orf58, FGG, PDLIM7, DUSP10, NFIA, TSPAN32, CPLANE1, PLXDC2, CBFA2T3, FABP3, GMPR, TGM2, SLC22A15, FCN3, NRG1, ASAP2, VNN1, LDHB, MN1, ANXA2, EMB, KIAA0040, PDK4, P2RY1, S100A4, TEX14, EZR, GGT1, PTX3, IL23A, NLRP3, ADGRE3, EVI2A, VWF, TESC, FERRY3, CD69, CROCC2, POLG2, ATG2A, CCL8, CALHM2, SERPINB9, RUSC2, CYP2E1, MFSD6, MYO9A, PTPRO, LILRB5, GPNMB, NAV1, DNAJB5, RCAN3, TMEM140, ZSWIM4, NIBAN1, LPL, LY9, PDCD1LG2, CCL4L2, DENND5A, FARP1, ANKH, FMNL1, DENND2B, CORO1A, UGCG, F13A1, KCNAB1, APOA2, MT-CO3, PHF19, FOXRED2, AGPAT2, CYTH3, KIFC3, SLC44A2, CD163L1, PRR5, GPR183, RAB44, TPRG1, RAP1GAP2, SAMD4A, ACAT1, PCSK5, AREG, CSGALNACT2, APOE, ACOT11, NLRP12, RCN3, CKAP4, SMYD4, IHO1, SERPING1, SPINT2, TNFRSF21, FAM124A, ZKSCAN4, MRC2, WHR1, ACP3, ADPRHL1, TBC1D4, NT5DC2, SNTB2, VDR, CYB561, S100A6, NFATC2, THBD, RPP25, NHSL2, IL6R, CDA, SRGAP3, TRERF1, CD93, NEU1, STAG3, STOM, CCL18, CSF2RA, RRP12, PLVAP, PIEZO2, TNFSF14, TTPAL, CDKN2B, TNFRSF1B, HOMER1, HIC2, HSD17B14, IL1R2, TASP1, RCAN1, PRXL2A, CCND2, CD180, SNAI1, NCOA7, KCNJ10, ADAMTS1, CDH23, SEMA6B, PRDX1, PKD1L3, TDRD10, CD274, SLC9A9, TMEM132E, CLIC2, ETV3, MPP7, DSC2, SPIB, F5, ALOX5AP, CREG1, GPR132, IL1R1, RND3, ADARB1, C11orf21, EGR2, OLR1, PVR, RPS6KL1, ARID3A, RFK, IL15RA, SLAMF7, PRDM8, RASSF2, RUFY3, CCDC40, SCN1B, LAG3, NBEAL2, MPO, GJB2, SYT11, RBM38, LRATD2, RNF24, MYO7B, MAMLD1, SOCS6, SLC29A1, IFIT3, IL36R, SERPINB8, ACO1, BCL11A, TMT1B, SPP1, GAREM1, ARL4C, PCDH12, ETV5, RARG, RFLNB, MYO7A, YPEL4, B3GNT5, PROS1, TXLNB, SLC9D1, FYN, FHIP1B, SEPTIN10, ANTXR2, CD276, WWC2, HMGA1, MORC4, LYVE1, DOCK6, SLC2A3, RGL1, ITGAD, TSPYL5, PADI4, ARHGEF16, PALS1, TXNDC16, PI4K2B, NRP2, PNMA8B, CD9, TICAM1, LRRC4, SNX24, PLD1, TDRKH, FLT3, CNOT10, TNIP1, HOMER2, SLC44A1, RGL3, LAMP3, ERCC1, MBOAT7, LEO1, IL17RA, TLR7, EHD3, ADCY9, HSPA4L, JAK3, MTMR11, RAB3IL1, RHOC, ST7, KCTD15, CSGALNACT1, SLC16A5, GOLM1, RASAL3, PPA1, FAM169A, CD38, FEZ1, PER3, TRAF3IP3, SERPINA1, SIAH2, DST, SNX33, VMO1, TMTC2, PLD4, PHKA1, SLC25A37, ARHGAP12, VCAM1, HAL, CYFIP2, C1QC, HPGDS, ABCG1, LIMCH1, FCGRT, AMBP, GPR82, PTPRM, KREMEN1, LTA4H, MGST1, ARMH1, PTK2, NDST3, TMEM26, MARCO, APOBEC3A, FAS, ADM, RAB11FIP4, BSN, GPR85, GRB10, GAS6, EDA, PPP1R12B, PAOX, P2RY8, ANKRD28, CES1, TRIM14, FLNB, C1orf54, CENPP, PSTPIP1, TNFSF10, CD22, OAF, ZBP1, MANEA, SNAI3, IFIT1, STK39, MGAM, MSRB1, PHLDB1, PTGIR, MYO1G, TSPAN4, DMWD, TIMD4, NOCT, CCDC69, RPLP2, TUBB6, IRF4, HDAC4, MT2A, C2, HMOX1, OSCAR, CHID1, EMILIN2, CAPS2, FKBP9, TBC1D16, SERPINB10, HHIPL1, CLEC10A, MTAP, CTSB, TSPO, NRGN, ST14, MGME1, DPY19L3, LIN7A, GATA3, BACE1, AXL, GABARAPL1, C1QB, ABCC3, LRP3, MCTP2, GADD45G, DOK3, GFRA2, LAT2, TFCP2L1, GPR34, POLB, SMYD3, NEURL2, DOCK7, LGALS2, TRIM58, UCK2, SASH1, CNOT12, HRH2, MAP3K7CL, SEMA3C, TLE3, ZC3H12A, RNF152
